Gene lists read by software from the paper's tables and supplementary files (Rummagene). Names were converted to human gene symbols, whatever the organism studied; row order is not kept.

Genes (6): CTNNA3, DLG2, DMD, FHIT, NBEA, PRKN
Column: main.nxml--Unnamed_0
Caption: DMD, and FHIT. Each gene’s full name and its potential function are listed in **Table 2**  The Six CFS Large Genes’ Chromosome Regions, Size and Their Implications in Different CancersPARK2DLG2NBEACTNNA3DMDFHIT

Paper: PMC4311028
